Paper: PMC3806277
Gene lists read by software from the paper's tables and supplementary files (Rummagene). Names were converted to human gene symbols, whatever the organism studied; row order is not kept.

Column: gcc0052-0802.pdf-6-Gene
Genes (20): BCL2L1, CAP1, CSMD3, ENO2, FOXK2, LRRC45, NAV2, NCOR2, PAWR, PPP4R3A, RERE, RIC1, RLF, SF3A3, TPX2, TRIT1, TWSG1, UBE4B, WAC, ZMPSTE24

Column: gcc0052-0802.pdf-6-Gene_1
Genes (33): ACRBP, BCL2L1, C1QTNF12, CCNB1IP1, CHD7, CLVS1, COL9A2, EP400, EXO5, GCGR, GNL2, GNS, GPR158, HEATR3, HEXD, HM13, JAK2, LY6H, MACF1, MFSD2A, MYC, MYCL, MYH7, NOL4, PIK3C3, RIMS3, SCARB1, SLC2A5, SLC7A7, SMAP2, TBCB, UBE2J2, ZNF684

Column: gcc0052-0802.pdf-7-Gene
Genes (22): ATP5MG, BCL2L1, CIT, CREBBP, CRLS1, DLEC1, HMBOX1, JADE2, NAIP, NFIX, NGLY1, NUDCD1, PICALM, PPT1, PTK2, RASA2, SFMBT1, SLC25A36, SMAP2, SPG11, STAG1, XPR1

Column: gcc0052-0802.pdf-7-Gene_1
Genes (24): AP2A2, BCL2L1, BMP8B, CCDC81, CCKBR, GATAD2A, KCNK17, MYCL, NICN1, OCLN, PKHD1L1, PLSCR1, RFC5, RLF, SLX4, SORD, STXBP5L, SYBU, TEAD1, TENM4, TRMT1L, UBE2B, ZFAND3, ZFP69B
